Paper: PMC11094170
Source: Rummagene, which extracts columns of genes from supplementary tables. Genes are given as human symbols even where the study used another organism, and not in the table's order.

Column: 41598_2024_61378_MOESM1_ESM.docx-3-Transcript
Genes (22): HSP90AA1, LMNA, ERBB2, HLA-E, TLN1, PTK2, SKAP2, FLNA, KRT19, B2M, PTPN14, ACTG1, GAPDH, EFNA1, SRGN, FTL, SH3BGRL3, CCL4, CD74, CD24, SPINT2, TMSB4X
